Gene lists read by software from the paper's tables and supplementary files (Rummagene). Names were converted to human gene symbols, whatever the organism studied; row order is not kept.

Genes (10): ADM, GAPDH, NANOG, PDK1, PLOD2, POU5F1, RAB20, SLC16A3, STC2, TFRC
Column: nihms-1739538.nxml--Gene_Name
Caption: log scale. Each reaction (10 μL) was made using 5 nM of each primer (**Table 1**)  Primers used in quantitative real-time PCR studiesTFRCADMPDK1RAB20STC2SLC16A3PLOD2GAPDHOCT4NANOG

Paper: PMC8444576
